Paper: PMC12179707
Gene lists read by software from the paper's tables and supplementary files (Rummagene). Names were converted to human gene symbols, whatever the organism studied; row order is not kept.

Column: main.nxml-Table_2-Gene__Symbol
Genes (35): RPL15 HOXA6 NCMAP EFL1 SERPINC1 NSUN4 BZW1 ZBTB37 LAMTOR2 SV2B HOXA3 BMS1 SF3B4 TYW5 RBM8A HIBADH HOXA13 AOX1 SRRM1 RET CMPK1 SMG7 HOXA10 UBQLN4 TRNAU1AP IPO13 DPH2 GRB14 HOXA9 TMEM254 ATP6V0B LIX1L MTG1 CD99L2 TXNIP

Column: main.nxml-Table_3-Gene__Symbol
Genes (21): RPS15A MTIF2 RPL36AL POLR1A NHP2 ETF1 RPS27A RPS4Y1 RPL3L RPS8 RGS18 ARL6IP1 RPL29 RRP9 CDC20 CDK1 HSP90AA1 MRPL1 NOP56 DQX1 RPS2

Column: main.nxml-Table_4-Gene__Symbol
Genes (18): KIF2C ST6GALNAC3 ARTN TNN UBE2G1 NUP88 ATP6V0B RNF220 P2RX1 CAMKK1 DERL2 TNR PLK3 COP1 ANKFY1 ATP2A3 C1QBP RPS8
